Paper: PMC13182281
Source: Rummagene, which extracts columns of genes from supplementary tables. Genes are given as human symbols even where the study used another organism, and not in the table's order.

Column: v1.xml-Table_1-Genetic_Mutation
Genes (8): LZTR1, NRAS, PTPN11, RIT1, KRAS, SOS2, SOS1, RAF1
